Paper: PMC12532357
Source: Rummagene, which extracts columns of genes from supplementary tables. Genes are given as human symbols even where the study used another organism, and not in the table's order.

Column: IRNF_A_2568649_SM4887.docx-1-Symbol
Genes (16): ADARB2 APOBEC3B CDCA7 CYP4F22 DTHD1 EGR2 GBP3 GOLPH3L IER3 IQSEC1 LMTK2 LRG1 PEX6 RAPGEFL1 SHQ1 SLC24A4

Column: IRNF_A_2568649_SM4887.docx-3-Genes
Genes (11): ADARB2 APOBEC3B CDCA7 CYP4F22 DTHD1 GBP3 GOLPH3L IER3 LRG1 PEX6 SLC24A4
